Paper: PMC10028083 (part 3 of 3)
Gene lists read by software from the paper's tables and supplementary files (Rummagene). Names were converted to human gene symbols, whatever the organism studied; row order is not kept.

Column: DataSheet_2.xlsx-S7-Table_S7_CuClusterA-CuClusterC_differentially_expressed_genes
Caption: microarray in patients with inflammatory bowel disease before and after the first infliximab treatment (**Table S3**)  Click here for additional data file
Genes (2349): A1CF, AAGAB, AAK1, AAR2, ABCC5, ABCD3, ABCF3, ABCG5, ABHD17B, ABHD2, ABI1, ABO, ACAP1, ACKR1, ACKR3, ACLY, ACOT9, ACP2, ACTR2, ACTR3B, ACVR1B, ADA, ADA2, ADAM10, ADAM9, ADAMTS14, ADAMTS5, ADAT2, ADCK1, ADCY3, ADCYAP1, ADGRE1, ADGRF5, ADGRL2, ADGRL4, ADNP, ADO, ADPRS, ADRB2, ADSL, AFAP1L2, AFDN, AFF1, AFF4, AGAP1, AGT, AHCYL2, AHNAK, AHSA1, AIF1L, AIM2, AIMP1, AIRIM, AKAP1, AKAP11, AKAP8, AKIRIN2, AKR1B1, AKT1S1, ALDH1A3, ALG14, ALG6, ALG9, ALKBH2, ALKBH3, ALPK2, ALS2, ALYREF, AMFR, AMIGO1, AMIGO2, AMMECR1L, AMN1, AMOTL2, AMPD1, ANAPC4, ANAPC7, ANGEL1, ANKLE1, ANKMY2, ANKRD10, ANKRD27, ANKRD29, ANKRD46, ANKRD49, ANKRD6, ANXA10, ANXA13, ANXA6, AOAH, AP1AR, AP3M2, APAF1, APBA1, APBA2, APBB3, APCDD1, APH1B, APLNR, APMAP, APOBEC3D, APOC2, APOL3, APOLD1, APOOL, APPL2, AQP8, AQP9, ARCN1, AREG, ARF6, ARFGAP2, ARFIP1, ARFIP2, ARHGAP1, ARHGAP15, ARHGAP19, ARHGAP21, ARHGAP30, ARHGDIA, ARHGEF11, ARHGEF3, ARHGEF6, ARID1A, ARL2BP, ARL5B, ARMCX1, ARMH1, ARPC4, ARPC5, ARPP19, ASB1, ASB3, ASH2L, ASNSD1, ASPHD2, ASPRV1, ATAD2B, ATF3, ATF7, ATF7IP2, ATG14, ATOH1, ATP10D, ATP13A3, ATP2A3, ATP6V0A1, ATP6V1B2, ATP6V1E2, ATP7B, ATP8B2, ATP8B4, ATPAF1, ATR, ATXN10, ATXN7, ATXN7L3, ATXN7L3B, AXIN2, AZGP1, B3GALT1, B3GALT5, B3GLCT, B3GNT5, B3GNT6, B3GNT7, B4GALT1, BABAM2, BACH2, BAG5, BASP1, BAX, BBS10, BBS2, BCL11A, BCL2A1, BCL2L1, BCL2L11, BCL3, BCO1, BCS1L, BDH2, BEGAIN, BET1, BGLAP, BHLHE40, BIN1, BLCAP, BLM, BLMH, BLNK, BLOC1S2, BLOC1S6, BLTP1, BLTP3B, BLVRA, BMI1, BMP2, BMP3, BMPR2, BMS1, BNIP1, BOD1, BPGM, BPIFB4, BPNT2, BRD10, BRD9, BRIX1, BSCL2, BSG, BST1, BST2, BTAF1, BTBD1, BTBD10, BTK, BTN3A2, BTN3A3, BYSL, C12orf43, C14orf132, C14orf93, C16orf54, C17orf58, C1R, C1orf198, C1orf216, C1orf50, C1orf52, C1orf54, C2CD2, C2CD4A, C2orf42, C2orf68, C2orf69, C3, C3orf70, C4BPB, C4orf36, C4orf46, C5AR1, C5orf15, C5orf22, C5orf24, C6orf62, C7, C8orf58, CAAP1, CABLES2, CACFD1, CACHD1, CADPS2, CALHM6, CALM1, CAMSAP3, CAND1, CAPG, CAPN5, CAPN7, CARD6, CARD8, CARM1, CASC3, CASP10, CASP2, CASP4, CASP8, CAV1, CBFA2T3, CBLN2, CBR4, CBX5, CBX6, CBX7, CCDC117, CCDC124, CCDC125, CCDC137, CCDC142, CCDC152, CCDC25, CCDC28A, CCDC3, CCDC77, CCDC78, CCDC80, CCDC9B, CCL11, CCL13, CCL18, CCL22, CCL8, CCNB1IP1, CCND2, CCNK, CCNL1, CCNO, CCNT1, CCPG1, CCR2, CCR6, CCT3, CCT4, CCT6A, CD163, CD163L1, CD177, CD180, CD19, CD1C, CD2, CD27, CD300LF, CD302, CD33, CD34, CD36, CD3D, CD46, CD58, CD69, CD83, CD86, CD8A, CD93, CDA, CDAN1, CDC14A, CDC14B, CDC16, CDC23, CDC7, CDCA4, CDCA7L, CDCA8, CDCP1, CDH1, CDH13, CDHR5, CDK5RAP1, CDK5RAP3, CDK9, CDRT4, CDV3, CEACAM5, CEACAM7, CELSR3, CENPC, CENPO, CENPT, CENPU, CEP44, CEP55, CEP76, CEP83, CERCAM, CES1, CFAP36, CFAP44, CFAP96, CFH, CH25H, CHEK2, CHI3L1, CHI3L2, CHIC2, CHL1, CHMP1B, CHMP2B, CHN1, CHPF, CHRAC1, CHRDL2, CHRNE, CHST15, CHSY1, CHUK, CIAO1, CIAPIN1, CIITA, CILP, CIMIP2A, CIRBP, CITED2, CKAP2L, CLASP1, CLC, CLCA4, CLDN20, CLDN3, CLDN4, CLDN5, CLDN7, CLEC14A, CLEC1A, CLEC2B, CLEC4A, CLEC5A, CLHC1, CLIC2, CLIC5, CLINT1, CLK1, CLK2, CLNS1A, CLOCK, CLU, CMAS, CMC4, CMSS1, CMTR1, CMTR2, CNN3, CNOT10, CNOT6L, CNRIP1, CNST, COG3, COG7, COL15A1, COL17A1, COL18A1, COL1A2, COL28A1, COL3A1, COL5A1, COL5A2, COL5A3, COL6A1, COL6A2, COL6A3, COLEC12, COLQ, COMMD9, COPS2, COPS7A, COPZ2, COQ10A, COQ3, COQ5, COTL1, CP, CPA3, CPEB2, CPEB4, CPM, CPNE8, CPOX, CPS1, CPSF3, CPSF7, CPVL, CPZ, CREB1, CREB3L1, CREB3L4, CREBL2, CREG1, CRTAM, CRY1, CRYM, CRYZ, CSK, CSNK2A1, CSRP2, CSTF2T, CTNNAL1, CTNNB1, CTNNBL1, CTNND1, CTPS1, CTR9, CTSG, CTSK, CTSW, CTTNBP2NL, CUEDC2, CUTC, CUZD1, CXADR, CXCL10, CXCL12, CXCL13, CXCL6, CXCL9, CXCR1, CXCR2, CXorf65, CYB561D1, CYB5R1, CYB5R3, CYFIP2, CYP1A2, CYP21A2, CYP27B1, CYP27C1, CYP2R1, CYP2S1, CYP51A1, CYRIA, CYTIP, CYYR1, DAZL, DBF4, DCAKD, DCANP1, DCBLD1, DCK, DCLRE1A, DCN, DCP1A, DCUN1D3, DDAH1, DDB1, DDB2, DDI2, DDX17, DDX20, DDX23, DDX47, DDX5, DDX55, DEFA5, DEFA6, DEMA1, DENND2B, DENND2D, DENND4B, DENND5A, DEPDC1B, DERL2, DERL3, DESI1, DFFB, DHCR24, DHRS7B, DHTKD1, DHX33, DHX9, DIABLO, DIAPH1, DKK1, DLD, DLG1, DLGAP4, DLGAP5, DLST, DNAAF9, DNAJA3, DNAJB4, DNAJB6, DNAJB7, DNAJC24, DNAJC25, DNAJC27, DNAJC3, DNAJC5B, DNAL4, DNASE1L1, DNM2, DNTTIP2, DOCK11, DOLPP1, DPAGT1, DPEP2, DPH5, DPM2, DPM3, DPT, DPYSL3, DRAM1, DROSHA, DSC2, DSG2, DSN1, DST, DUOXA2, DUSP22, DUSP28, DUSP3, DUSP4, DUSP5, DYNC1H1, DYNLL2, DYRK1A, DYRK4, DYSF, DZIP1, E2F3, E2F6, EBF1, EBI3, EBNA1BP2, ECE1, ECI2, ECM1, ECSCR, ECT2, EDEM1, EDEM3, EDN3, EED, EEF1AKMT1, EEF1AKMT3, EEIG1, EFCAB14, EFEMP2, EFHC1, EFNA2, EGFL6, EGFLAM, EGFR, EGLN1, EHF, EIF2AK2, EIF2B3, EIF2B4, EIF3D, EIF4E3, EIF5A, EIPR1, ELAC1, ELAC2, ELF4, ELMOD3, ELOF1, EMB, EMCN, EMD, EME2, EML1, EML4, EMP3, ENGASE, ENKD1, ENO2, ENPP2, EOGT, EOMES, EPAS1, EPB41, EPB41L2, EPHX1, EPM2AIP1, EPS8L2, EPSTI1, ERAL1, ERBB2, ERCC1, ERCC3, ERLIN1, ERMARD, ETAA1, ETFRF1, ETNK1, ETV5, EXOC3, EXOC5, EXOSC7, EXOSC9, EXTL2, EYS, EZH2, EZR, F13A1, F2RL1, FA2H, FAM111B, FAM120A, FAM131A, FAM161B, FAM168A, FAM168B, FAM171A1, FAM174B, FAM204A, FAM209B, FAM217B, FAM219A, FAM219B, FAM43A, FAM53C, FAM78A, FANCE, FANCG, FANK1, FAP, FAS, FASTKD1, FASTKD2, FASTKD5, FBLIM1, FBLN7, FBN1, FBRSL1, FBXL7, FBXO16, FBXO33, FCAMR, FCER1G, FCGR1A, FCGR2B, FCGR3B, FCHSD2, FCSK, FDXACB1, FEM1B, FEM1C, FERMT1, FGD4, FGD6, FGF13, FGFRL1, FGR, FHIP1A, FHIP2A, FIBIN, FIG4, FKBP10, FKBP11, FKBP1A, FKBP8, FKBP9, FKTN, FLNA, FLT1, FLVCR1, FMN1, FMOD, FN3K, FNDC1, FNDC3A, FNIP1, FOCAD, FOLR1, FOLR2, FOSL2, FOXF2, FOXM1, FOXO4, FPGS, FRA10AC1, FRG1, FRMD6, FRS2, FRYL, FSCN1, FSTL1, FTO, FUBP3, FUNDC1, FURIN, FUT1, FUT2, FUT3, FUT6, FUT8, FXYD1, FXYD6, FYB1, FYN, FYTTD1, FZD10, FZD7, G3BP1, G3BP2, GABBR1, GAL3ST4, GARRE1, GBE1, GBF1, GCA, GCNA, GCNT4, GEM, GEMIN4, GEMIN8, GET1, GFI1, GFPT2, GGTA1, GID8, GIMAP2, GIMAP4, GIMAP5, GIMAP6, GINS3, GIPR, GJA1, GLA, GLCE, GLIS2, GLMN, GLO1, GLT8D1, GLT8D2, GLYR1, GM2A, GMDS, GMEB2, GMFG, GNA11, GNA13, GNAL, GNAQ, GNAT2, GNAZ, GNG12, GNL2, GNL3L, GNLY, GNPAT, GNPDA1, GOLIM4, GOLPH3L, GOT2, GPBP1, GPN1, GPN3, GPR137B, GPR171, GPR174, GPR18, GPR183, GPR65, GPR75, GPR84, GPRASP1, GPRASP2, GPRIN3, GPX3, GPX7, GPX8, GRB14, GSAP, GSDME, GSN, GSPT2, GSR, GSTA4, GTF2A2, GTF2H2, GTF2H4, GTF2I, GTPBP2, GTSF1, GUCA2B, GUCY2C, GYG1, GYPC, GZMA, GZMB, GZMH, GZMK, H1-2, H1-3, H1-4, H1-5, H2AC13, H2AC14, H2AC16, H2AC18, H2AC4, H2AC6, H2AC8, H2AX, H2BC12L, H2BC13, H2BC14, H2BC15, H2BC17, H2BC21, H2BC3, H2BC5, H3C1, H3C10, H3C11, H3C2, H3C3, H3C7, H3C8, H4C11, H4C13, H4C2, H4C4, H4C5, H4C8, HACD4, HACE1, HACL1, HAPLN3, HARS1, HAUS1, HAUS4, HAVCR1, HBD, HCFC2, HCK, HCLS1, HCN3, HDC, HDHD2, HDHD5, HEATR5B, HEATR6, HECTD1, HEG1, HENMT1, HERC5, HEY1, HGS, HHLA2, HID1, HIKESHI, HIPK1, HIPK3, HJURP, HLA-DMB, HLA-DOB, HLA-DPB1, HMBS, HMCES, HMG20A, HMG20B, HMGA1, HMGN3, HMGXB4, HMMR, HNF4A, HNF4G, HNRNPA1, HNRNPH1, HNRNPK, HNRNPL, HNRNPU, HNRNPUL2, HOXB6, HOXC4, HOXD8, HPS5, HS2ST1, HSD11B1, HSD11B2, HSDL1, HSF1, HTATSF1, HTR2B, HTRA1, HTRA2, HUS1, HYAL1, ICAM2, ICAM3, ICE1, ICOS, ID2, IDI2, IFFO1, IFI35, IFI44, IFIT5, IFNK, IFT27, IFT46, IFT74, IFT80, IGDCC4, IKZF2, IKZF3, IL10RA, IL11, IL12RB1, IL13RA1, IL13RA2, IL18R1, IL18RAP, IL1RN, IL24, IL26, IL33, IL6ST, ILRUN, INF2, INMT, INO80D, INTS1, INTS10, INTS13, INTS2, INTS6L, INTS8, IPCEF1, IPMK, IPO5, IRAK4, IRF2BP2, IRF2BPL, IRF6, IRF8, ISLR, ITCH, ITGA5, ITGA6, ITGB1, ITGB3BP, ITGB4, ITGB6, ITIH5, ITK, ITM2A, JADE3, JAML, JARID2, JMJD6, JUND, JUP, KANK3, KANSL1, KANSL2, KAT2B, KAT5, KATNAL1, KBTBD12, KBTBD3, KBTBD6, KBTBD8, KCNA5, KCNE3, KCNH8, KCNJ2, KCNJ8, KCNRG, KCTD5, KDELR1, KDM1B, KDM2B, KDM6A, KIAA0232, KIAA0753, KIAA1217, KIAA1958, KIF11, KIF18B, KIF21B, KIF2C, KIF4A, KIF5B, KIZ, KLF3, KLF4, KLF5, KLHDC2, KLHDC8B, KLHL11, KLHL2, KLHL21, KLHL24, KLHL7, KLRB1, KMO, KMT2C, KNTC1, KRABD4, KYAT3, L3MBTL3, LAMB2, LAMP2, LAMP3, LARP4, LARP4B, LATS1, LAX1, LBR, LCK, LCLAT1, LCMT1, LDB2, LDHAL6B, LDLR, LDLRAD3, LEMD3, LETMD1, LGR4, LHFPL2, LHFPL6, LIAS, LIMCH1, LMAN1, LMAN2L, LMBR1L, LMNB1, LMO7, LMTK2, LNP1, LONRF3, LPCAT1, LPIN3, LPP, LPXN, LRBA, LRCH1, LRIF1, LRIG3, LRMDA, LRP5, LRPPRC, LRRC19, LRRC20, LRRC69, LRRCC1, LRRK2, LRRN4CL, LSG1, LSM12, LSM7, LTA4H, LTB4R, LTBP2, LTBR, LTF, LUM, LY6E, LY86, LY96, LYG1, LYPD5, LYPD6B, LYRM1, LYRM4, LYZ, MADCAM1, MAGEH1, MAK16, MAL, MAN1A2, MANBA, MANEA, MANEAL, MANF, MAP1LC3A, MAP1LC3C, MAP2K2, MAP3K2, MAP3K4, MAP3K7CL, MAP4K1, MAP4K4, MAP7, MAPK1, MAPK14, MARF1, MARK2, MARS2, MARVELD2, MAT2B, MATN2, MAX, MB21D2, MBIP, MBNL1, MBNL2, MBOAT1, MCAM, MCCC1, MCEE, MCL1, MCM2, MCM7, MCUB, MDC1, MDK, MDM2, MED13, MED17, MED30, MEF2C, MEIS1, MEIS2, MEOX1, MET, METTL1, METTL23, METTL25, METTL2B, METTL4, MGAM, MGAT1, MGAT4B, MGAT5, MGMT, MGP, MICA, MICAL2, MICB, MICU1, MID1, MID1IP1, MIEF2, MIER1, MIER3, MIPEP, MIS12, MISO1, MKNK1, MLKL, MLLT10, MLLT11, MLXIP, MME, MMGT1, MMP1, MMP10, MMP19, MMP3, MMP7, MMRN2, MNAT1, MNS1, MOAP1, MOB1A, MOB1B, MOCOS, MOGS, MORC3, MORC4, MPDU1, MPEG1, MPHOSPH10, MPV17L, MRAP2, MRC2, MRFAP1L1, MRPL1, MRPL27, MRPL45, MRPL47, MRPL49, MRPS10, MRPS27, MRPS35, MRPS9, MRTFA, MS4A14, MS4A6A, MSANTD3, MSI2, MSL2, MSS51, MSTO1, MTARC1, MTCH2, MTERF2, MTERF3, MTG1, MTHFD2, MTLN, MTMR4, MTMR6, MTPN, MTR, MTRES1, MTRF1, MTRR, MTSS1, MUC12, MUC17, MUC2, MUC3A, MUC4, MUC5B, MUSTN1, MX2, MXD1, MXRA5, MYADM, MYBL1, MYC, MYEOV, MYH10, MYH14, MYH15, MYO18A, MYO1D, MYO7B, MYORG, NAA25, NAA30, NAB1, NACA, NAGK, NANOG, NAP1L2, NAP1L3, NAP1L5, NAPB, NARS1, NBPF1, NBPF8, NCAPG2, NCBP3, NCK2, NCKAP1, NCKAP1L, NCOA2, NDC1, NDC80, NDFIP2, NDNF, NDP, NDRG2, NDUFA3, NDUFAF1, NDUFAF7, NDUFB4, NDUFB8, NDUFS1, NECAP1, NECTIN3, NEIL2, NEIL3, NEK7, NEK9, NELFCD, NELL2, NEO1, NEURL1B, NF1, NFE2L2, NFIC, NFKB1, NFKBIE, NFU1, NFXL1, NHLH1, NHLRC2, NIBAN3, NICN1, NIF3L1, NINJ2, NINL, NIPAL1, NIPAL2, NKX3-2, NLGN4X, NLRC3, NLRC5, NLRP7, NME8, NME9, NNMT, NOC3L, NOD2, NOG, NOL11, NOL8, NOP14, NOP56, NOP58, NOS2, NOX1, NPFF, NPIPB3, NPL, NPM3, NPR2, NPTX2, NR1H3, NR1I2, NRAS, NRBP1, NRIP1, NRN1, NSL1, NSMCE1, NSUN2, NT5C3A, NTAQ1, NTM, NUCB2, NUDCD1, NUDT11, NUDT2, NUDT4, NUDT5, NUF2, NUP107, NUP188, NUP43, NUP85, NXF1, NXN, NXPE1, OARD1, OAZ2, OCIAD2, OCLN, OGA, OLFM1, OLFML1, OLFML2A, OLFML2B, OLFML3, OPN3, OPTN, OR2A4, OR51E1, ORAI3, ORC2, OSBPL11, OSBPL3, OSGIN2, OTUD3, OTUD4, OTUD6B, OXR1, OXSM, OXSR1, P2RX5, P2RY1, P2RY13, P2RY14, P2RY8, P4HA1, P4HB, PACSIN2, PAIP1, PALB2, PALD1, PAMR1, PAN2, PAN3, PANX1, PAPSS2, PAQR7, PARD6B, PARG, PARL, PARN, PARP16, PARP2, PARP8, PARVG, PASK, PATL1, PATL2, PBLD, PCDH17, PCDHB14, PCDHGA1, PCDHGA10, PCED1A, PCED1B, PCGF5, PCNX3, PCYOX1L, PDE3A, PDE4D, PDE8A, PDGFRA, PDGFRB, PDIK1L, PDK2, PDSS2, PEG3, PET117, PEX11B, PFAS, PFDN1, PFDN6, PFKFB3, PFKM, PFN1, PFN2, PGAM5, PGCKA1, PGGHG, PGRMC2, PHC1, PHF11, PHF12, PHF13, PHGDH, PHLDA2, PHLPP1, PIAS3, PICALM, PIGA, PIGF, PIGN, PIGR, PIGT, PIH1D1, PIK3C2A, PIK3CB, PIM2, PIP4K2C, PIP5K1A, PIP5K1B, PIP5K1C, PISD, PITPNB, PJA2, PJVK, PKD2, PKIB, PKN1, PKN2, PKP2, PLA1A, PLA2G2D, PLAG1, PLBD1, PLCD3, PLD6, PLEC, PLEKHA2, PLEKHF2, PLEKHG5, PLIN3, PLK2, PLOD2, PLPBP, PLPPR3, PLRG1, PLS3, PLSCR1, PLTP, PLXNB1, PLXNB2, PMP22, PMPCA, PNMA1, PNOC, PNPLA2, PNRC1, POC5, PODXL, POF1B, POGLUT1, POGZ, POLA1, POLB, POLI, POLR2A, POLR2D, POLR2G, POLR3D, POM121, POMK, PON3, POP1, POP5, POT1, POU2AF1, PPCDC, PPIE, PPM1M, PPP1R10, PPP1R12B, PPP1R16A, PPP1R16B, PPP1R36, PPP1R8, PPP3CB, PPP4R3A, PPT1, PPY, PRB1, PRC1, PRDM1, PRDX4, PRELID3B, PRICKLE2, PRICKLE3, PRIMA1, PRKAB1, PRKACA, PRKAR2B, PRKCA, PRKCI, PRKCQ, PRLR, PRMT5, PROCR, PROK2, PROM1, PRORP, PROS1, PROSER3, PRPSAP2, PRR11, PRR14, PRR5L, PRRT2, PRRT3, PRSS12, PRSS16, PRTFDC1, PRUNE1, PRUNE2, PSD4, PSEN1, PSG3, PSMA1, PSMA3, PSMA8, PSMB1, PSMD13, PSMD14, PSME3IP1, PSTPIP2, PTBP3, PTDSS1, PTGDS, PTGER2, PTP4A1, PTPN11, PTPN12, PTPN18, PTPN6, PTPN7, PTPRJ, PTPRK, PTPRM, PTX3, PUS3, PUS7, PXN, PYY, QNG1, QRICH1, R3HDM4, RAB12, RAB1B, RAB24, RAB27B, RAB2B, RAB33A, RAB38, RAB5A, RAB5C, RAB6A, RAC1, RACK1, RAD51C, RAI14, RAI2, RAMP3, RANBP9, RAP2A, RAPGEF2, RAPGEFL1, RARA, RARRES2, RARS1, RASA2, RASEF, RASGRP1, RASL11A, RASL12, RASSF2, RAVER1, RB1, RBFOX2, RBM19, RBM39, RBM47, RBM6, RBMXL1, RBPJ, RC3H1, RCAN2, RCSD1, REEP3, REG1A, REG1B, REG3A, REG4, RELN, REM2, RERE, RETREG3, RFC2, RFC4, RFFL, RFT1, RFX5, RGL1, RGL2, RGS1, RGS10, RGS18, RHBDF2, RHEX, RHNO1, RHOA, RHOBTB1, RINT1, RIOK1, RIOK2, RIOX1, RIPK2, RIPOR1, RIT1, RLF, RNASE6, RNASEH2A, RNF121, RNF145, RNF149, RNF150, RNF152, RNF168, RNF20, RNF220, RNF38, RNF6, ROBO1, ROBO4, ROCK2, RPA2, RPL23, RPL7L1, RPP40, RPS6KC1, RRAGD, RRM2B, RRN3, RSAD1, RSPH1, RSPO1, RSPO3, RTL6, RTN1, RUNX1, RWDD2B, RWDD3, RWDD4, RXRB, S100A4, S100A8, SACK1B, SACM1L, SACS, SALL1, SAMD9, SAMTOR, SASH3, SAT2, SAXO6, SC5D, SCAF8, SCAMP2, SCARA5, SCARB2, SCD, SCFD2, SCG5, SCHIP1, SCN3A, SCNN1A, SCO1, SCOC, SCRN1, SCYL2, SDC1, SDCBP2, SDHAF2, SDK1, SDR16C5, SEC23IP, SEC31B, SEC62, SELE, SELENON, SELENOP, SELL, SELP, SEMA3C, SEMA4B, SEMA4D, SEMA6D, SENP5, SERPINA3, SERPINF1, SERPING1, SERPINI1, SESN3, SETBP1, SETD1A, SETD1B, SF3B4, SFN, SFT2D2, SFXN2, SFXN3, SGO2, SGPP2, SH2B3, SH2D2A, SH3BGRL3, SH3BP5L, SH3D19, SHLD2, SHMT2, SHQ1, SHROOM1, SIAE, SIGLEC1, SIMC1, SIPA1L3, SIT1, SKIL, SLA, SLAIN2, SLAMF6, SLAMF8, SLC12A2, SLC12A6, SLC15A2, SLC15A3, SLC16A14, SLC16A2, SLC18B1, SLC19A2, SLC1A4, SLC20A1, SLC22A4, SLC24A3, SLC24A5, SLC25A12, SLC25A14, SLC25A17, SLC25A25, SLC25A26, SLC25A28, SLC25A32, SLC25A33, SLC25A38, SLC25A45, SLC25A47, SLC26A11, SLC26A2, SLC26A3, SLC2A13, SLC30A10, SLC30A4, SLC31A2, SLC35A5, SLC35B4, SLC35D1, SLC35D4, SLC35E3, SLC35F1, SLC35F2, SLC35F5, SLC35G2, SLC36A1, SLC36A4, SLC38A6, SLC38A9, SLC39A10, SLC39A11, SLC39A4, SLC41A1, SLC44A4, SLC47A1, SLC4A4, SLC6A8, SLC6A9, SLC7A5, SLC7A7, SLC7A8, SLC9A2, SLC9A3, SLC9A6, SLC9B2, SLCO1B3, SLFN11, SLFN13, SLFN5, SLTM, SMAD3, SMARCAL1, SMARCD2, SMCO1, SMG7, SMG8, SMIM20, SMYD5, SNAP23, SNAPC1, SNRPG, SNUPN, SNX10, SNX11, SNX12, SNX29, SOAT1, SOCS3, SOD3, SORBS2, SOS2, SOX9, SP1, SP140, SP2, SP6, SPAG4, SPARC, SPARCL1, SPATA6, SPATA7, SPDYE1, SPECC1L, SPIN4, SPOCK1, SPP1, SPRR2B, SPRY1, SPRY4, SPTBN1, SRBD1, SRC, SRCAP, SRP54, SRP68, SRPX, SRRD, SRRM2, SS18L1, SST, ST3GAL5, ST6GAL1, ST6GALNAC3, ST6GALNAC4, STAM2, STARD7, STARD9, STAT3, STAT4, STC1, STEAP1, STK10, STK17B, STK36, STMN2, STON2, STRADB, STT3B, STX16, STX2, STX4, STX5, STYX, SUCO, SULF1, SULF2, SUMF1, SUPT5H, SUPV3L1, SVIL, SWI5, SYBU, SYK, SYNC, SYNE2, SYNE3, SYNM, SYP, SYT11, SYTL2, TAF13, TAF5, TAF7, TAF9B, TALDO1, TANK, TAOK1, TAPBP, TARBP1, TARDBP, TARP, TARS3, TAS2R45, TBC1D15, TBC1D23, TBC1D4, TBCCD1, TBCK, TBL1XR1, TBX21, TC2N, TCEAL7, TCEAL8, TCF12, TCF21, TCF4, TCN1, TCP11L1, TCP11L2, TDRD10, TEAD1, TENM4, TENT4A, TET2, TFB1M, TFCP2L1, TFF2, TFG, TFIP11, TFPI2, TGFBI, TGIF2, TGM2, THBD, THBS1, THBS2, THOC1, THUMPD2, THY1, THYN1, TIAM1, TIAM2, TIGAR, TIGD1, TIGD2, TIGD5, TIGIT, TIMM9, TIMP1, TIPE1, TIPE2, TJAP1, TK2, TLE5, TLK1, TLR1, TLR7, TM2D2, TM2D3, TM4SF18, TMC5, TMED2, TMEM100, TMEM101, TMEM106B, TMEM117, TMEM126A, TMEM131L, TMEM150C, TMEM156, TMEM163, TMEM171, TMEM178A, TMEM179B, TMEM185B, TMEM186, TMEM201, TMEM203, TMEM212, TMEM216, TMEM218, TMEM243, TMEM255B, TMEM258, TMEM259, TMEM268, TMEM33, TMEM37, TMEM45A, TMEM60, TMEM71, TMEM79, TMEM91, TMOD3, TMPRSS2, TMUB2, TMX1, TNC, TNFAIP6, TNFAIP8, TNFRSF17, TNFRSF1B, TNFRSF21, TNFSF13B, TNFSF15, TNFSF4, TNKS2, TOB1, TOGARAM1, TOGARAM2, TOMM22, TOMM40L, TOR1AIP2, TOR3A, TOX, TP53BP2, TP53INP1, TP53RK, TPM1, TPPP3, TPST1, TPST2, TRAT1, TRIL, TRIM15, TRIM2, TRIM24, TRIM27, TRIM40, TRIM44, TRIM52, TRIM68, TRIP13, TRIT1, TRMT61B, TRPA1, TRPV1, TRRAP, TSC1, TSC22D2, TSPAN11, TSPAN5, TSPYL2, TSPYL4, TSPYL5, TTC13, TTC19, TTC22, TTC7B, TTI1, TTK, TTPA, TUBB2B, TUBGCP5, TWF1, TWIST1, TXK, TXNDC16, TYW2, U2AF1L4, U2SURP, UAP1, UAP1L1, UBAC2, UBAP1, UBAP2, UBE2E2, UBE2E3, UBE2Q2, UBE2V2, UBE4A, UBLCP1, UBR7, UBXN1, UBXN8, UEVLD, UGT2A3, UGT2B15, UHMK1, UHRF2, UIMC1, UNC13B, UNG, UPF2, UPF3B, UPRT, USF3, USP10, USP12, USP3, USP39, USP40, USP47, USP5, UTP14C, UTRN, UTS2R, UVRAG, UXS1, VAMP3, VANGL2, VASP, VAT1, VAT1L, VAV1, VAV3, VBP1, VCAM1, VCF1, VEGFA, VEGFC, VGLL3, VIP, VMP1, VOPP1, VPS26C, VPS33B, VPS9D1, VSIG10L, VSIG4, WASF2, WASL, WDCP, WDR3, WDR43, WDR44, WDR47, WDR53, WDR54, WDR70, WDR73, WNT5A, WRN, WSB1, WWC3, WWP2, XPC, XPO1, XPOT, XRCC2, YBEY, YIPF1, YPEL3, YTHDF3, YWHAE, YWHAZ, ZBED6, ZBED8, ZBTB2, ZBTB20, ZBTB21, ZBTB25, ZBTB39, ZBTB49, ZC3H6, ZC3HC1, ZCCHC18, ZCCHC3, ZCCHC8, ZDHHC20, ZDHHC4, ZDHHC7, ZDHHC9, ZER1, ZFAND5, ZFP3, ZFP36, ZFP36L2, ZFP69, ZFPM2, ZFR, ZFYVE19, ZHX2, ZKSCAN4, ZKSCAN8, ZMYM3, ZMYM4, ZMYND12, ZMYND19, ZNF133, ZNF14, ZNF143, ZNF146, ZNF18, ZNF182, ZNF184, ZNF189, ZNF200, ZNF202, ZNF211, ZNF212, ZNF222, ZNF23, ZNF239, ZNF25, ZNF251, ZNF260, ZNF266, ZNF284, ZNF292, ZNF302, ZNF32, ZNF322, ZNF367, ZNF418, ZNF419, ZNF432, ZNF436, ZNF443, ZNF45, ZNF460, ZNF469, ZNF480, ZNF484, ZNF492, ZNF516, ZNF521, ZNF528, ZNF529, ZNF536, ZNF549, ZNF558, ZNF559, ZNF561, ZNF573, ZNF587, ZNF597, ZNF605, ZNF630, ZNF644, ZNF655, ZNF662, ZNF665, ZNF670, ZNF691, ZNF695, ZNF700, ZNF701, ZNF704, ZNF736, ZNF738, ZNF75A, ZNF764, ZNF776, ZNF782, ZNF783, ZNF805, ZNF816, ZNF83, ZNF836, ZNF84, ZNF862, ZNF91, ZNG1B, ZNHIT3, ZNHIT6, ZPR1, ZSCAN2, ZSCAN21, ZSCAN22, ZSCAN31, ZSCAN5A, ZW10, ZWINT, ZXDA, ZYG11A

Column: DataSheet_2.xlsx-S8-Table_S8_CuClusterB-CuClusterC_differentially_expressed_genes
Caption: microarray in patients with inflammatory bowel disease before and after the first infliximab treatment (**Table S3**)  Click here for additional data file
Genes (114): ACSM3, ADH1C, AKAP19, ALPK2, ANKRD40CL, ANXA13, AQP8, AQP9, BEST2, BGN, C1orf210, C3, C9orf152, CA2, CA7, CCL19, CD177, CD19, CD22, CDHR1, CDX2, CHI3L1, CHI3L2, CHN1, CHP2, CHRDL2, CLDN8, CLU, COL5A3, CTHRC1, CWH43, CXCL13, DHRS11, EGFL6, FAP, FCGR3B, FDCSP, GALNT12, GBA3, GCG, GIPC2, GPR15LG, GUCA2A, GUCA2B, HAPLN1, HEPACAM2, HMGCS2, HSD11B2, IL13RA2, IL24, ISX, KLF4, KLK10, KLK6, KLK7, LAIR2, LEFTY1, LRIG3, LRRC19, LRRC31, LTF, MB, MMP3, MS4A1, MS4A12, MT1M, NAT2, NR3C2, NXPE1, NXPE4, OSR1, P2RX5, PCDH17, PCED1B, PCK1, PKIB, PPP1R14C, PROK2, PTGDS, PTP4A3, RETNLB, S100A12, S100A8, SATB2, SCGB2A1, SCNN1B, SELE, SELENBP1, SELL, SELP, SERPINA3, SERPINB3, SERPINB7, SLC26A2, SLC4A4, SLC51B, SLC9A2, SOSTDC1, SOWAHA, SPP1, STC1, TCL1A, TCN1, TEX11, THBS2, TMEM163, TMT1B, TREM1, TRPM6, TUBAL3, TWIST1, UGT2A3, VNN2, YBX2

Column: DataSheet_2.xlsx-S12-Table_S12_Expression_of_differential_genes
Caption: microarray in patients with inflammatory bowel disease before and after the first infliximab treatment (**Table S3**)  Click here for additional data file
Genes (8): ANXA13, CHN1, COL5A3, EGFL6, ID1, SELP, SLC9A2, THBS2
